Paper: PMC3946549
Source: Rummagene, which extracts columns of genes from supplementary tables. Genes are given as human symbols even where the study used another organism, and not in the table's order.

Column: pone.0090599.s001.doc-0-Genes
Caption: The coding exons and flanking regions of 144 genes related to inherited retinal diseases (**Table S1**)  List of the 144 genes captured in this study. (DOC)  Click here for additional data file
Genes (143): ABCA4 ABCC6 ADAM9 ADGRV1 AHI1 AIPL1 ALMS1 ARL6 ATXN7 BBS1 BBS10 BBS12 BBS2 BBS4 BBS5 BBS9 BEST1 C1QTNF5 CA4 CABP4 CACNA1F CACNA2D4 CC2D2A CDH23 CDHR1 CEP290 CERKL CFH CLN3 CLRN1 CNGA1 CNGB1 CNGB3 COL11A1 COL2A1 COL9A1 CRB1 CRX DHDDS EFEMP1 ELOVL4 EYS FAM161A FLVCR1 FSCN2 GNAT1 GRK1 GRM6 GUCA1A GUCA1B GUCY2D HMCN1 IDH3B IMPDH1 IMPG2 INPP5E INVS IQCB1 JAG1 KCNJ13 KCNV2 KLHL7 LCA5 LRAT LRP5 MAK MERTK MKKS MKS1 MTTP MYO7A NPHP1 NPHP3 NPHP4 NR2E3 NRL NYX OFD1 OPA1 OPA3 OTX2 PANK2 PAX2 PCDH15 PDE6A PDE6B PDE6C PDE6G PDZD7 PEX1 PEX2 PEX7 PHYH PITPNM3 PRCD PROM1 PRPF3 PRPF31 PRPF6 PRPF8 PRPH2 RAX2 RBP3 RD3 RDH12 RDH5 RGR RHO RIMS1 RLBP1 ROM1 RP1 RP1L1 RP2 RP9 RPE65 RPGR RPGRIP1 RPGRIP1L SAG SDCCAG8 SEMA4A SLC24A1 SNRNP200 SPATA7 TIMM8A TIMP3 TMEM126A TOPORS TREX1 TRIM32 TRPM1 TTC8 TTPA TULP1 UNC119 USH1C USH1G USH2A VCAN WFS1 WHRN ZNF513
